Source: Rummagene, which extracts columns of genes from supplementary tables. Genes are given as human symbols even where the study used another organism, and not in the table's order.

Genes (30): HSD11B2 CYP8B1 EHHADH AKR1D1 SULT2A1 EBP SQLE HSD17B4 SLC27A2 SCP2 ABCD3 UGT3A1 CYP39A1 AKR1C4 SLC27A5 ACOT8 ACOX2 CYP27A1 AMACR CYP7B1 DHCR7 HSD11B1 CYP11A1 CYP7A1 BAAT CYP3A4 HSD3B7 LSS CYP46A1 CH25H
Column: mmc1.xlsx-Sheet1-Supplemental_Table_Enzymes_and_Genes_Invoved_in_Oxysterol_Biosynthesis

Genes (29): AKR1D1 CYP3A4 CYP27A1 HSD11B1 EHHADH SLC27A2 EBP CYP11A1 SULT2A1 ACOX2 AMACR CYP46A1 BAAT CYP8B1 CYP39A1 HSD3B7 SQLE CYP7B1 UGT3A1 HSD11B2 LSS CH25H ABCD3 SLC27A5 AKR1C4 HSD17B4 DHCR7 CYP7A1 ACOT8
Column: mmc1.xlsx-Sheet1-Unnamed_1

Paper: PMC7081179
